Paper: PMC11263684 (part 6 of 8)
Source: Rummagene, which extracts columns of genes from supplementary tables. Genes are given as human symbols even where the study used another organism, and not in the table's order.

Column: 12276_2024_1259_MOESM2_ESM.xlsx-HCC_supple-Myeloid_marker
Genes (762): A1BG, A2M, ABHD17A, ACP5, ACTA2, ACTN1, ADAM8, ADAR, AFDN, AGAP3, AHSG, AIF1, AKAP12, AKNA, ALB, ALDH2, ALG13, ALOX5AP, AMBP, ANXA2, ANXA5, ANXA6, APBB1IP, APCS, APLP2, APOA1, APOBEC3G, APOC1, APOC2, APOC3, APOE, APOH, APOL1, APOLD1, APP, APRT, AQP3, ARAF, ARHGAP15, ARHGAP9, ARID4B, ARL2BP, ARLN, ARPC5, ARPC5L, ASAH1, ASAP1, ATM, ATOX1, ATP5F1B, ATP5IF1, ATP5MG, ATP6V0C, ATXN1, BASP1, BBX, BCL11B, BEX3, BIRC3, BLVRB, BMP2K, BMPR2, BOD1L1, BRI3, BSG, BTF3, BTG1, BTG2, BUB3, C11orf58, C16orf54, C1QA, C1QB, C1QC, C1S, C1orf162, C1orf54, C21orf91, C3, CALD1, CAPG, CARM1, CASK, CAVIN1, CCDC107, CCDC88A, CCL3L1, CCL5, CCND1, CCND3, CCNDBP1, CCNH, CCT4, CCT5, CD14, CD163, CD2, CD247, CD2BP2, CD300A, CD302, CD37, CD3D, CD3E, CD48, CD5, CD52, CD59, CD63, CD68, CD69, CD7, CD74, CD8A, CD8B, CD9, CD93, CD96, CDC42SE1, CDK2AP1, CDKN2AIP, CEBPD, CELF2, CES1, CFH, CHD2, CHIC2, CITED2, CKLF, CLEC2B, CLEC2D, CLEC3B, CLU, CMPK1, CNN2, COL18A1, COMTD1, COPS9, CORO1A, CORO7, CPM, CPVL, CREBZF, CREG1, CREM, CRIP1, CRIP2, CRTAP, CSK, CSNK1A1, CST3, CST7, CSTB, CTSB, CTSD, CTSH, CTSL, CTSS, CTSW, CTSZ, CWC22, CXCL16, CXCR4, CYBB, CYFIP2, CYTIP, DAB2, DDHD2, DDI2, DDRGK1, DDX17, DDX24, DDX39A, DDX5, DENND1C, DENND2D, DGKZ, DHX36, DNAJA1, DNASE1L3, DNPH1, DPYSL2, DRAP1, DUSP1, DUSP2, EEF1A1, EGFL7, EIF1, EIF2B1, EIF3F, EIF4A2, EIF4A3, EIF4E3, EIF5, ELOVL5, EMB, ENG, ENTPD1, EPAS1, EPB41L2, EPHX1, ERCC5, ESYT2, ETS2, EZR, F2, FABP5, FAM53C, FBP1, FBXO2, FCER1G, FCGR2A, FCGR3A, FCGRT, FCHO2, FCMR, FCN3, FGB, FGG, FGL2, FLOT1, FLT3LG, FMNL1, FN1, FNDC3B, FOLR2, FOSB, FRMD4B, FTH1, FTL, FUCA1, FUS, FYB1, G3BP2, G6PC3, GABARAP, GAPDH, GC, GCA, GCC2, GCSH, GDI1, GFI1, GHDC, GIMAP7, GLMP, GLRX3, GLS, GLUL, GNB4, GNG2, GNS, GPNMB, GPR171, GPR174, GPR18, GPR65, GPX4, GRINA, GRK2, GRN, GSN, GSTM1, GSTO1, GTF3A, GTF3C1, GYG1, GZMA, GZMK, GZMM, H1-0, H1-4, H3-3B, H4C6, HBEGF, HCST, HDAC1, HEBP1, HES1, HEXA, HLA-A, HLA-B, HLA-C, HLA-DMA, HLA-DMB, HLA-DPA1, HLA-DPB1, HLA-DQA1, HLA-DQA2, HLA-DQB1, HLA-DRA, HLA-DRB1, HLA-DRB5, HMOX1, HNRNPA0, HNRNPA1, HNRNPF, HOPX, HP, HPX, HRG, HSP90AA1, HSP90AB1, HSPA6, ICAM3, ID1, ID2, IDI1, IFI27, IFI30, IFITM1, IFITM2, IFITM3, IGFBP4, IGFBP7, IGSF6, IL16, IL18, IL2RB, IL2RG, IL32, INO80D, INPP4A, INTS6, IPCEF1, IRF1, IRF3, ISCA1, ISG20, ITGB1BP1, ITGB7, ITIH2, ITM2A, JAML, JOSD1, JUNB, JUND, KAT6B, KCNA3, KCNAB2, KIF1C, KIF2A, KLF2, KLHL2, KLHL28, KLRC2, KLRG1, KLRK1, KMT2A, KMT2E, KNG1, KRT10, LAG3, LAT, LBH, LCP2, LEF1, LGALS1, LGALS3, LGALS9, LGMN, LIMD2, LIME1, LIMK2, LIPA, LLPH, LRRFIP1, LSM2, LST1, LTBR, LY9, LY96, LYN, LYZ, MAFB, MAGOH, MAP2K2, MAPK13, MARCKS, MATK, MCL1, MCOLN1, MEF2C, MGST2, MNDA, MOB4, MORC3, MPP1, MRC1, MRPL10, MRPL22, MS4A4A, MS4A6A, MS4A7, MSR1, MT-ATP6, MT-CO1, MT-CO2, MT-CO3, MT-CYB, MT-ND1, MT-ND2, MT-ND3, MT-ND4, MT-ND4L, MT-ND5, MT-ND6, MTRFR, MYADM, MYH9, MYL6, MYO1G, NAIP, NCR3, NDUFA6, NDUFB8, NDUFV1, NDUFV2, NELL2, NFATC2, NFKB1, NFKBIZ, NGDN, NHERF1, NHERF2, NKG7, NKTR, NOP58, NOSIP, NPC2, NPDC1, NR4A2, NRP1, NRP2, NSA2, NSD3, OAZ2, OCIAD2, ODC1, ODF2L, P2RY10, PABPC1, PAG1, PAK1, PALM2AKAP2, PARP10, PARVB, PAXX, PBXIP1, PCM1, PCNA, PDCD1, PDE6D, PDK4, PERP, PGD, PGRMC1, PHF20, PHIP, PHLDA2, PIK3CD, PIM1, PIM2, PIM3, PLA2G7, PLAAT4, PLD3, PLEKHF1, PLK2, PLOD1, PLP2, PLTP, PMAIP1, PNP, PNRC1, POLR2C, PPDPF, PPP1R12A, PPP1R2, PPT1, PRCP, PRDX1, PRF1, PRKCB, PRKRA, PRKX, PRPF38B, PRRC2C, PSAP, PSMB10, PSMB8, PSMB9, PSMC1, PSMC5, PSTPIP1, PTGER4, PTMA, PTPN22, PTPN7, PTPRC, PTPRCAP, PTTG1IP, PYCR2, QTMAN, RAB13, RAB18, RAB31, RAB32, RAC1, RAC2, RACK1, RASAL3, RBL2, RBM38, RBM8A, RBP4, RGS2, RHOF, RHOH, RHOT2, RIPOR2, RNASE1, RNASE6, RNF130, RNF166, RNF167, RNF19A, RNF220, RNPEPL1, RPL10, RPL10A, RPL12, RPL13, RPL13A, RPL14, RPL18, RPL18A, RPL21, RPL22L1, RPL23A, RPL24, RPL26, RPL27, RPL27A, RPL28, RPL29, RPL3, RPL30, RPL32, RPL34, RPL35A, RPL36, RPL36A, RPL36AL, RPL37, RPL37A, RPL38, RPL4, RPL41, RPL6, RPL7, RPL7A, RPL8, RPL9, RPLP1, RPLP2, RPS11, RPS12, RPS14, RPS15, RPS15A, RPS16, RPS17, RPS18, RPS19, RPS2, RPS20, RPS21, RPS23, RPS24, RPS25, RPS27, RPS27A, RPS29, RPS3, RPS3A, RPS4X, RPS5, RPS6, RPS9, RPSA, RSRP1, RWDD1, RXRA, S100A11, S100A6, S1PR4, SAA1, SAA2, SAMD3, SAP18, SARAF, SART3, SASH3, SCARB2, SDS, SEC14L1, SEC23A, SELENOF, SELENOK, SELENOP, SELENOW, SEPTIN1, SEPTIN9, SERF2, SERPINA1, SERPINA3, SERPINB6, SERPINC1, SERPINF1, SERPING1, SF3B2, SFPQ, SFXN3, SGK1, SH2D1A, SHFL, SHISA5, SHKBP1, SIT1, SKAP1, SLC1A5, SLC25A24, SLC29A1, SLC2A3, SLC35F6, SLC40A1, SLTM, SMDT1, SNRPD2, SNX2, SNX29, SON, SOX4, SP100, SPARC, SPATA13, SPI1, SPINT2, SPN, SPOCK2, SPP1, SQSTM1, SRGN, SRM, SRRM2, SRRT, SRSF2, SRSF7, SSBP4, SSH2, STAB1, STIP1, STK17B, STMN1, SWAP70, SYF2, SYTL1, TAF1D, TAF7, TAGAP, TAP1, TAP2, TBC1D10C, TBCC, TC2N, TCF4, TENT5C, TERF2IP, TESK1, TF, TGFBI, THUMPD1, TIMP1, TIMP2, TIMP3, TLE5, TMC6, TMC8, TMCO1, TMED4, TMEM176A, TMEM176B, TMEM238, TMEM35B, TMIGD2, TMSB10, TNFAIP2, TNFAIP3, TNFRSF18, TNFRSF4, TNFSF9, TOB1, TOMM20, TOMM7, TRA2A, TRAT1, TREM2, TRIB1, TRIOBP, TRIR, TRNAU1AP, TSC22D3, TSPAN3, TSPAN4, TSTD1, TTC14, TTC39C, TTR, TTYH3, TUBA4A, TUBB, TYMP, TYROBP, U2AF1L4, UBB, UBC, UBE2L6, UBE2S, UBR2, UCP2, UGP2, UGT2B7, UNC93B1, USP34, VAMP2, VAMP3, VASH1, VAT1, VIM, VPS26C, VPS29, VPS37B, VPS4B, VPS51, VSIG4, VSIR, VTN, WAC, WAS, WDR33, WIPF1, WTAP, XRCC6, YBX1, YPEL3, YPEL5, ZAP70, ZFAND2B, ZFP36L2, ZMIZ1, ZNF358

Column: 12276_2024_1259_MOESM2_ESM.xlsx-HCC_supple-Low_quality
Genes (558): A1BG, A1CF, A2M, AADAC, ABHD17A, ABI3, ABRACL, ACAA2, ACAP1, ACSM2A, ACSM2B, ACTB, ACTG1, ACTR3, ADD3, ADH1A, ADH1B, ADH1C, ADH4, ADI1, AGT, AGXT, AHSG, AIG1, AKR1C1, AKR1C2, AKR1C3, AKR1C4, ALB, ALDH1A1, ALDH2, ALDH3A2, ALDH7A1, ALDH9A1, ALDOB, AMBP, ANAPC11, ANG, ANGPTL3, ANGPTL8, ANPEP, ANXA4, AOX1, APCS, APLP2, APOA1, APOA2, APOA5, APOB, APOC1, APOC2, APOC3, APOC4, APOE, APOH, APOM, AQP9, ARG1, ARHGAP30, ARHGDIB, ARHGEF6, ASGR1, ASGR2, ASL, ASS1, ATF5, ATOX1, ATP1B1, ATP5F1C, AZGP1, BAAT, BCAM, BCHE, BCL2, BEX3, BHMT, BHMT2, BLVRB, BNIP3, BRI3, BUB3, C1R, C1S, C2, C3, C4BPA, C4BPB, C5, C8B, C8G, CALD1, CALM1, CALR, CAMK2N1, CAMK4, CANX, CAP1, CAPZA1, CASP4, CAT, CBR1, CCDC85B, CCL15, CCT3, CD14, CD160, CD24, CD302, CD3D, CD3E, CD3G, CD48, CD52, CD59, CD63, CD69, CD7, CD8A, CD8B, CDC42EP1, CDC42EP3, CDO1, CEBPA, CEBPD, CERS2, CES1, CES2, CFB, CFH, CFHR1, CFHR2, CFI, CFL1, CHCHD10, CHPT1, CLDN1, CLTA, CLU, CNN2, CNN3, COL18A1, COPRS, CORO1A, COTL1, COX6A1, COX6C, COXFA4, CP, CPB2, CPN2, CPQ, CPS1, CREG1, CRP, CSK, CSRNP1, CST3, CST7, CTSB, CTSD, CTSL, CTSW, CYB5A, CYP27A1, CYP2D6, CYP2E1, CYP3A5, CYSTM1, DCXR, DDT, DDX5, DEF6, DEFB1, DENND2D, DGKZ, DHCR24, DOK2, DPYS, DSP, ECH1, ECHDC3, ECHS1, ECI1, ECI2, EEF1A1, EFNA1, EIF3F, EIF4A1, EMP2, EMP3, ENAH, EPHX1, ERBB3, ERRFI1, ESYT2, ETFB, EVL, EZR, F10, F12, F2, F5, FABP1, FBP1, FCGRT, FDPS, FGA, FGB, FGFR1OP2, FGFR4, FGG, FGGY, FGL1, FIS1, FMO3, FMO5, FN1, FNBP1, FTCD, FTH1, FTL, FXYD5, FYB1, GALK1, GAMT, GATM, GC, GCSH, GFOD1, GGH, GIMAP1, GIMAP4, GJB1, GLG1, GLMP, GLRX5, GLUL, GOT2, GPC3, GPX2, GPX3, GPX4, GRHPR, GRINA, GRN, GRSF1, GSTA1, GSTO1, GSTP1, GYPC, GZMB, H1-0, H1-2, HACD3, HDAC7, HDLBP, HEXB, HGD, HINT1, HLA-DPB1, HMGCS2, HNMT, HOPX, HP, HPD, HPN, HPR, HPX, HRG, HSD17B4, HSD17B6, HSP90AA1, HSP90B1, HSPA8, HSPB1, HTRA1, IDH1, IER2, IFI30, IFITM1, IFITM3, IGF2, IGFBP1, IGFBP2, IGFBP4, IL2RB, IL2RG, IL32, INPP4B, IRF1, ISOC2, ITGA4, ITIH1, ITIH2, ITIH3, ITIH4, ITM2A, JAK1, JAK3, JUNB, KDELR1, KHK, KIF2A, KLRK1, KNG1, KRT18, KRT8, LAG3, LAMP2, LAPTM4A, LAPTM4B, LAPTM5, LBH, LBP, LCK, LCP2, LDHB, LEAP2, LECT2, LGALS3BP, LGALS4, LIMD2, LRG1, LRRFIP1, LSP1, LSR, LYZ, MASP2, MAT1A, MBNL1, MBNL3, MBP, MDK, MGST1, MGST2, MGST3, MLXIPL, MORF4L2, MPC2, MPST, MRPL21, MSRB2, MT-ATP6, MT-ATP8, MT-CO1, MT-CO2, MT-CO3, MT-CYB, MT-ND1, MT-ND2, MT-ND3, MT-ND4, MT-ND4L, MT-ND5, MT-ND6, MTHFS, MYDGF, MYO1F, NADK2, NCKAP1, NDUFB9, NDUFC2, NDUFS2, NECTIN2, NFIA, NFIC, NFKBID, NHERF2, NKG7, NR2F6, NR4A2, NUPR1, OCLN, ORM1, ORM2, OTC, P4HB, PAH, PCBD1, PCK1, PDCD1, PDIA4, PDIA6, PDLIM1, PDZK1, PEBP1, PECAM1, PEG10, PERP, PGLYRP2, PGRMC1, PHYH, PIPOX, PKM, PLA2G12B, PLAAT4, PLG, PLOD1, PNRC2, PON1, PON2, PON3, PPP1R16A, PPP1R18, PPP1R1A, PRAP1, PRDX1, PRDX4, PRDX6, PRF1, PRG4, PRKAR1A, PRKCH, PROC, PRPF38B, PRXL2A, PTGER2, PTGR1, PTMS, PTPN6, PTPRC, PTPRCAP, PYGL, QPRT, RAB13, RAC1, RAC2, RAMP1, RARRES2, RASSF5, RBP1, RBP4, REEP6, RGCC, RGN, RGS10, RGS2, RIDA, RNASE4, RPL12, RPL34, RPL5, RPS3, RPS4X, RPS8, RPSA, RRBP1, RTN3, S100A10, S100A4, S1PR4, SAA1, SAA2, SAA4, SASH3, SCARB1, SCP2, SDC1, SDC2, SDS, SELENBP1, SELENOM, SELENOP, SEPHS2, SEPTIN1, SEPTIN7, SERPINA1, SERPINA3, SERPINA4, SERPINA5, SERPINA6, SERPINA7, SERPINC1, SERPIND1, SERPINF1, SERPINF2, SERPING1, SFPQ, SH3BGRL3, SH3BP1, SIL1, SIRPG, SLAMF7, SLC22A7, SLC27A5, SLC2A2, SLC38A1, SLC38A3, SLC40A1, SLCO1B1, SLPI, SMARCA1, SMARCA2, SMIM14, SOCS3, SOD2, SORD, SPATS2L, SPINK1, SPN, SPON2, SPP1, SPP2, SPTBN1, SRSF3, STARD10, SULT2A1, SUMF2, SUN2, SYNRG, TBC1D10C, TCEA3, TF, TFPI, TFR2, TGFB1, TLCD4, TLE5, TM4SF4, TM4SF5, TM7SF2, TMEM176A, TMEM176B, TMEM205, TMEM97, TMEM98, TNFRSF12A, TNFSF14, TNFSF9, TOX2, TPM1, TRAPPC1, TRAT1, TSPAN6, TSPAN8, TST, TTR, TXN, TXNDC17, UBC, UBD, UCP2, UFD1, UGDH, UGP2, UGT2B15, UGT2B4, UGT2B7, UQCRQ, VIM, VKORC1, VTN, WDR1, XBP1, YIF1A, ZFP36, ZNF331, ZYX

Column: 12276_2024_1259_MOESM2_ESM.xlsx-CC-Naive_Memory_T_cell
Genes (450): ABI3, ABRACL, ACAA2, ACAT1, ACTB, ACTG1, ACTR3, ADAM19, AHI1, ALOX5AP, ANXA2, ANXA6, AOAH, AP2S1, APEX1, APOBEC3G, APRT, AQP3, ARAP2, ARHGDIB, ARL6IP1, ARL6IP5, ARPC1B, ARPC2, ARPC3, ARPC4, ARRB2, ASB2, ATOX1, ATP5F1C, ATP5MC3, ATP5PB, AUTS2, B3GNT2, BACC1, BAX, BCL2, BCL2L1, BRK1, BST2, BTG1, BTG2, BTG3, C1QBP, C20orf204, C9orf78, CALCOCO2, CALHM2, CALM2, CAP1, CAPG, CAPZB, CBLB, CCL20, CCL3, CCL3L1, CCL4, CCL4L2, CCL5, CCND3, CCR6, CCR7, CD2, CD27, CD3D, CD40LG, CD44, CD5, CD52, CD53, CD6, CD74, CD81, CD82, CD8A, CD8B, CDC37, CDKN2A, CFL1, CHMP2A, CHN1, CISD3, CISH, CKLF, CKS2, CLDND1, CLEC2B, CLIC1, CLIC3, CLTB, CMC1, CMTM3, CMTM6, COMTD1, COPZ1, CORO1A, CORO1B, COX6C, COX7A2L, COX8A, COXFA4, CRELD2, CREM, CRTAM, CSRNP1, CST7, CSTB, CTSC, CTSH, CTSL, CXCR4, CXCR6, DAD1, DBNDD2, DBNL, DDIT4, DNAJA1, DNAJB1, DPP4, DSTN, DTHD1, DUSP2, DUSP4, DUSP5, DUSP8, ECH1, EEF1G, EIF3E, EIF3M, EMD, ENO1, EOMES, ERO1A, ETFB, ETHE1, F2R, FAM241A, FAM50A, FAM53B, FDFT1, FKBP11, FKBP1A, FLT3LG, FOSB, FXYD5, FYB1, FYN, GADD45G, GAPDH, GFUS, GLO1, GNA15, GNLY, GPR25, GPR34, GPR82, GRAP2, GSTM2, GYG1, GZMB, GZMH, GZMK, H2AZ1, H3-3B, H4C3, HCLS1, HCST, HERPUD1, HERPUD2, HLA-C, HLA-DPA1, HLA-DPB1, HLA-DQA1, HLA-DQB1, HLA-DRA, HLA-DRB1, HLA-DRB5, HLA-E, HLF, HMGB2, HMOX2, HSP90AA1, HSP90AB1, HSPA5, HSPA8, ID2, IER2, IER5L, IFI44, IFITM3, IFNG, IFRD1, IL12RB1, IL18RAP, IL22, IL23R, IL32, IL4I1, IL7R, ILK, ITGB2, ITGB7, JUNB, JUND, KIF21B, KLF2, KLRB1, KLRG1, KPNA2, LAG3, LAIR1, LAPTM5, LAT, LBH, LBR, LDHA, LDHB, LFNG, LGALS1, LGALS3, LIMS1, LITAF, LPXN, LRRN3, LST1, LTB, LYAR, LYST, MAL, MAPKAPK3, METRNL, MICOS10, MICOS13, MIF, MKNK1, MOSPD3, MRPL34, MRPL41, MRPL51, MRPS34, MSC, MT-ATP8, MT-CO1, MT-ND2, MT-ND3, MT-ND4, MYC, MYDGF, MYL12A, MYL12B, MYL6, NABP2, NCF4, NCOR2, NDUFA11, NDUFAB1, NDUFB2, NDUFB3, NDUFB7, NDUFV2, NEDD8, NEU1, NHERF1, NHP2, NICOL1, NKG7, NME1, NME2, NOP10, NR4A1, NR4A2, NR4A3, NSMCE1, OCIAD2, ODC1, ORMDL2, OSTC, OSTF1, OTUB1, OXA1L, OXNAD1, PA2G4, PAK1, PCBP1, PDLIM2, PEBP1, PFN1, PHPT1, PIK3R1, PIM1, PIM3, PLEK, PLEKHF1, PMVK, PNP, PNRC1, POLR2G, POMP, PPA1, PPIA, PPIB, PPP1CA, PPP1R18, PPP2R5C, PPP4C, PRDM1, PRDX2, PRDX3, PRELID1, PRR5, PSMA2, PSMA5, PSMA6, PSMC5, PSME2, PTPN4, PTPRC, PYM1, RAC2, RACK1, RALGAPA1, RAP1B, RASGEF1B, RBL2, RBM38, REL, RGCC, RGS10, RGS14, RGS19, RHOA, RHOC, RNF167, RNF19A, RORC, RPL10A, RPL15, RPL4, RPLP0, RPLP1, RPN2, RPS17, RPS27, RPS27L, RPS29, RPS6, RPSA, RSU1, RTN4, S100A11, S100A4, S100A6, SAMD3, SARAF, SASH3, SCP2, SEC61B, SELENOK, SELENOT, SEPTIN1, SERTAD1, SF1, SH2D1A, SH3BGRL3, SHMT2, SIT1, SLAMF1, SLAMF7, SLC38A2, SLC5A3, SMARCB1, SNRPC, SNX17, SOCS3, SQOR, SRGN, SRP9, SRSF2, SSBP1, SSBP4, STING1, STN1, SUCLG1, SUPT4H1, SUSD3, SYNE1, SYTL3, TAB2, TAGAP, TALDO1, TBCB, TBX21, TENT5C, TESC, TFPT, TFRC, TIGIT, TIMP1, TKT, TMED9, TMEM123, TMEM126A, TMEM14C, TMIGD2, TMSB10, TMSB4X, TNF, TNFAIP3, TNFAIP8, TNFRSF1A, TNFRSF25, TNFRSF9, TNFSF12, TNFSF13B, TNFSF14, TNFSF9, TNIP3, TOMM6, TPI1, TPM4, TPT1, TRADD, TRAPPC5, TRPC4AP, TRPV2, TSC22D3, TSPO, TSPYL2, TUBA1A, TUBB4B, TWF2, TXNL4A, UBE2S, UCP2, UQCR11, VAMP8, VDAC1, VIM, WDR1, WHRN, XCL1, YPEL5, YWHAB, YWHAH, YWHAQ, ZEB2, ZFP36, ZFP36L2, ZNF331, ZYX

Column: 12276_2024_1259_MOESM2_ESM.xlsx-CC-Activated_T_cell
Genes (658): ABI3, ABLIM1, ABRACL, ACAA2, ACP5, ACTB, ACTG1, ACTN4, ACTR3, ADA, ADAM12, ADAM19, ADORA2A, AKT3, ALOX5AP, ALYREF, ANAPC11, ANKRD37, ANP32E, ANXA1, ANXA2, ANXA5, ANXA6, AOAH, AP2S1, APOBEC3C, AQP3, AREG, ARF5, ARHGAP18, ARHGEF12, ARIH1, ARL3, ARPC1B, ARPC2, ARPC3, ARPC4, ARPC5, ASB2, ATOX1, ATP5F1B, ATP5F1C, ATP5MC2, ATP5MC3, ATP5MF, ATP5MG, ATP5PB, ATP6V0D1, ATP8A1, AUTS2, BACC1, BATF, BAX, BBLN, BCAS2, BCL2L11, BCL3, BHLHE40, BIRC3, BLOC1S1, BRD9, BRK1, BST2, BTG1, BTG2, BZW1, C12orf75, CA2, CALCOCO2, CALM3, CAP1, CAPG, CAPZB, CARD16, CARHSP1, CASK, CCDC107, CCDC167, CCL20, CCL3, CCL3L1, CCNG2, CCR6, CCR7, CD151, CD160, CD2, CD27, CD3D, CD40LG, CD44, CD52, CD55, CD6, CD63, CD70, CD74, CD82, CD83, CD8B, CDC42, CDK17, CDK2AP2, CDKN1B, CDKN2A, CEBPD, CELF2, CENPM, CENPX, CERK, CFL1, CHMP2A, CISD3, CITED2, CKLF, CKS1B, CLDND1, CLIC1, CLTA, CMTM6, CNN2, COMMD7, COMT, COPE, COPZ1, CORO1A, COTL1, COX5A, COX5B, COX6A1, COX6B1, COX6C, COX8A, CPNE7, CRACDL, CRELD2, CREM, CRTAM, CRYBG1, CSF1, CSK, CSNK2B, CSRNP1, CTLA4, CTNNA1, CTNNB1, CTSA, CTSB, CTSC, CTSD, CTSH, CTSW, CXCL13, CXCR4, CXCR6, DAPK2, DBI, DBNL, DDIT3, DEDD2, DEK, DENND2D, DKK3, DNAJA1, DNAJB1, DNAJC8, DNPH1, DPP4, DUSP1, DUSP16, DUSP2, DUSP4, DUSP5, ECH1, EDF1, EEF1A1, EEF1B2, EEIG1, EFHD2, EGR1, EHBP1L1, EID1, EIF3I, EIF4A1, EIF4A2, EIF6, ELF1, ELOB, ENO1, ENSA, ENTPD1, EPB41, ERGIC3, ERH, ETFB, ETHE1, ETV3, FABP5, FAM89B, FASLG, FCMR, FDFT1, FIBP, FKBP11, FKBP1A, FLNA, FLOT1, FMNL1, FNBP1, FOS, FOSB, FOXO1, FTH1, FURIN, FUT8, FYCO1, GABARAP, GADD45B, GADD45G, GALM, GAPDH, GBP2, GBP5, GDE1, GEM, GET3, GIMAP1, GIMAP7, GLO1, GNA15, GNAI2, GNB2, GNG5, GNLY, GOLIM4, GPI, GPR15, GPR183, GPR25, GPR65, GSDMD, GSTO1, GTF3C1, GYG1, GZMA, GZMB, GZMH, GZMK, GZMM, H1-2, H1-4, H2AZ2, H3-3A, H3-3B, HAVCR2, HDLBP, HECA, HELZ, HIPK2, HLA-DMA, HLA-DPA1, HLA-DPB1, HLA-DQA1, HLA-DQB1, HLA-DRA, HLA-DRB1, HLA-DRB5, HM13, HMGB1, HMGB2, HMGN1, HMGN2, HNRNPA3, HPGD, HSH2D, HSP90AA1, HSP90AB1, HSPA1A, HSPA1B, HSPA6, HSPA8, HSPD1, HSPE1, HSPH1, ICAM2, ID2, ID3, IDS, IER2, IER5L, IFI16, IFI27L2, IFI44, IFRD1, IGFLR1, IL10RA, IL12RB1, IL17A, IL23R, IL26, IL2RG, IL32, IL4I1, IL7R, ILF2, IQGAP2, IRF4, ISG15, ISG20, ITGAE, ITGB7, JAK3, JAML, JUN, JUNB, JUND, KDM5B, KIR2DL4, KLF2, KLF3, KLF6, KLRB1, KLRC2, KRT86, LAG3, LAPTM5, LAYN, LEPROTL1, LGALS1, LGALS3, LIMA1, LMAN2, LMNA, LMNB1, LPCAT4, LPXN, LSP1, LST1, LTA, LTB, LYAR, LYST, M6PR, MACF1, MACROH2A1, MAEA, MAF, MAN1A1, MARCKSL1, MAST4, MCM5, MCUB, MIDN, MIEN1, MPST, MRPL51, MSC, MSN, MT1E, MT2A, MTHFD2, MXD4, MYADM, MYBL1, MYL6, MYLIP, NAA38, NAB1, NAF1, NAMPT, NBL1, NCF1, NCF4, NCR3, NDFIP2, NDUFA1, NDUFA11, NDUFA12, NDUFA13, NDUFA2, NDUFB2, NDUFB3, NDUFB4, NDUFB7, NDUFC2, NDUFS6, NDUFS8, NDUFV2, NEU1, NFIL3, NICOL1, NINJ1, NKG7, NME1, NOP10, NOP53, NOTCH2, NR4A1, NR4A2, NRIP1, NSMCE3, NUDT21, NUSAP1, NUTF2, OAS1, OSTF1, P2RY8, P4HB, PA2G4, PABPC1, PAK2, PARK7, PASK, PCNA, PDCD1, PDE3B, PDE4D, PDIA6, PERP, PFN1, PGAM1, PHACTR2, PHLDA1, PHPT1, PHTF2, PHYKPL, PIK3AP1, PIK3R1, PIM1, PIM3, PITPNC1, PKM, PLEKHF1, PLP2, PLSCR1, PMVK, PNPLA2, PNRC1, POLR2E, POLR2G, POMP, PPA1, PPDPF, PPIB, PPIF, PPM1M, PPP1CA, PPP1R15A, PPP1R18, PPP1R2, PPP2R5C, PPP4C, PRDM1, PRDX3, PRDX5, PRELID1, PREX1, PRF1, PRMT1, PRR5, PSMA2, PSMA4, PSMA5, PSMA7, PSMB10, PSMB2, PSMB3, PSMB6, PSMB8, PSMB9, PSMC3, PSMC5, PSME1, PSME2, PSPH, PTGER2, PTGER4, PTGES3, PTMS, PTPN7, PTPRJ, PTTG1, PUF60, PYCARD, RAB27A, RAB8B, RAC2, RALGAPA1, RALY, RAN, RANBP1, RAP1B, RAPGEF6, RBPJ, RBX1, REC8, REEP3, RGCC, RGS1, RHOA, RHOB, RHOC, RIPOR2, RNF125, RNF167, RORA, RORC, RPA3, RPL10, RPL13, RPL14, RPL3, RPL30, RPL32, RPL34, RPL36, RPL38, RPL39, RPL41, RPL5, RPL9, RPS12, RPS14, RPS15A, RPS18, RPS21, RPS23, RPS25, RPS26, RPS27, RPS27A, RPS27L, RPS28, RPS29, RPS3, RPS3A, RPS6KA1, RPS8, RUNX1, RUNX2, S100A11, S100A4, S100A6, SAMD3, SAMSN1, SARAF, SAT1, SBDS, SCAMP2, SCART1, SDF2L1, SEC14L1, SEC61B, SELENOM, SELENOT, SEM1, SERBP1, SERF2, SERTAD1, SET, SF1, SH2D2A, SH3BGRL3, SHMT2, SIRPG, SIT1, SLAMF1, SLC25A5, SLC38A2, SLC4A10, SLC75A1, SMC4, SNRPB, SNX9, SOCS1, SOCS3, SOX4, SPATS2L, SPOCK2, SPTY2D1, SQOR, SRGAP3, SRSF7, STK24, STMN1, SUB1, SUMO2, SURF4, SYNGR2, SYTL2, TADA3, TAGAP, TALDO1, TANK, TC2N, TCF7, TESC, TIPARP, TLN1, TMEM106C, TMEM14C, TMEM167A, TMEM50A, TMIGD2, TNFRSF18, TNFRSF1B, TNFRSF25, TNFRSF9, TNFSF12, TNFSF13B, TNFSF9, TOX, TOX2, TPI1, TPM3, TPM4, TRAPPC5, TSC22D2, TSC22D3, TSPO, TSPYL2, TTC19, TUBA1A, TUBA4A, TUBB, TUBB2A, TUBB4B, TWF2, TXN, TXNIP, TYMP, UBB, UBE2L6, UBE2S, UBE2V1, UBL5, UCP2, UFD1, UQCC2, VCAM1, VDAC1, WDR1, WDR83OS, XCL2, YBX3, YPEL5, YWHAB, YWHAH, YWHAQ, ZBTB16, ZDHHC12, ZFAND2A, ZFP36, ZFP36L1, ZFP36L2, ZNF683, ZNHIT1, ZNRF1

Column: 12276_2024_1259_MOESM2_ESM.xlsx-CC-Effector_T_cell
Genes (517): ABCB1, ABI3, ACAP1, ACP5, ADAM12, ADAM19, ADORA2A, AGTRAP, AHNAK, AHR, AHSA1, ANKRD28, ANKRD37, ANXA5, AOAH, APMAP, APOBEC3C, APOBEC3G, APOBEC3H, AQP3, AREG, ARHGAP25, ARIH1, ARL4A, ARPC5, ARPC5L, ATF3, ATP1A1, ATP5F1E, ATP5IF1, ATP5MC2, ATP5MG, ATP5MK, AUTS2, BAG3, BCAS2, BCL2, BCL3, BHLHE40, BIN1, BIRC3, BLOC1S1, BTG1, BTG2, BTN3A2, C12orf75, CA2, CACYBP, CALM3, CAMK4, CAP1, CARD11, CASP4, CCL20, CCL3, CCL4, CCL4L2, CCL5, CCNG2, CCNH, CCR6, CD2, CD27, CD38, CD40LG, CD44, CD55, CD69, CD74, CD81, CD83, CD8B, CD99, CDC14A, CDK6, CDKN1A, CEBPD, CENPM, CERK, CHD1, CITED2, CLIC1, CMC1, CMTM6, CMTM7, CNN2, CNOT2, CORO1A, COTL1, COX5B, COX6B1, COX7A2, COX7C, CREM, CRIP1, CRTAM, CRY1, CSRNP1, CST7, CTLA4, CTNNB1, CTSH, CXCR3, CXCR4, CYBA, CYCS, CYRIB, DBN1, DDX3X, DDX6, DENND2D, DGKZ, DKK3, DNAJA1, DNAJA4, DNAJB1, DNAJB4, DPP4, DTHD1, DUSP1, DUSP16, DUSP5, DUT, EEF1A1, EEF1B2, EEF1G, EEF2, EEIG1, EGR1, EIF4A3, EIF5, EMP3, ENTPD1, EOMES, ERN1, ESYT1, ESYT2, ETS1, EXOSC9, F2R, FABP5, FAM177A1, FAM241A, FASLG, FCRL6, FKBP11, FLT3LG, FOS, FOSB, FOSL2, FOXO1, FRMD4B, FTH1, FURIN, FUS, FXYD5, FYB1, FYCO1, G3BP2, GADD45A, GADD45B, GADD45G, GALNT10, GEM, GGA2, GIMAP4, GIMAP5, GIMAP7, GLIPR2, GMFG, GNA15, GOLGA8B, GPR174, GPR183, GPR25, GPR65, GSTP1, GTF3C1, GZMA, GZMB, GZMH, GZMK, GZMM, H2AX, HAVCR2, HCST, HDAC1, HDLBP, HERPUD2, HIGD2A, HIPK2, HLA-A, HLA-C, HLA-DMA, HLA-DMB, HLA-DPA1, HLA-DPB1, HLA-DQA1, HLA-DQB1, HLA-DRA, HLA-DRB1, HLA-DRB5, HMGA1, HNRNPA0, HOOK2, HOPX, HPGD, HSP90AA1, HSP90AB1, HSPA1A, HSPA1B, HSPA4, HSPA5, HSPA8, HSPB1, HSPD1, HSPE1, HSPH1, ICAM2, ID3, IDH2, IER2, IER5, IER5L, IFI16, IFI27L2, IFI44, IFITM1, IFNG, IFNGR1, IFT25, IKZF2, IL18R1, IL18RAP, IL23R, IL32, IL4I1, IL7R, INPP4B, IQGAP1, IRF2BP2, IRF4, IRF9, ITGAL, ITGB2, ITM2A, ITM2C, IVNS1ABP, JMY, JUN, JUNB, JUND, KAT6B, KDM6B, KLF2, KLF6, KLRB1, KLRC2, KLRD1, KLRG1, KLRK1, KRTCAP2, LAG3, LAT, LAYN, LCP1, LDLRAD4, LFNG, LGALS1, LIMD2, LIME1, LIMS1, LMNA, LMNB1, LPIN2, LSP1, LST1, LTB, LY6E, LYST, MAF, MAP3K8, MAST4, MCL1, MGAT4A, MGAT5, MIDN, MRPL18, MT-ATP8, MT-CYB, MT-ND1, MT-ND2, MT-ND3, MT-ND4, MT1E, MT1F, MT2A, MX1, MYADM, MYBL1, MYLIP, MYO1F, NBL1, NCF4, NCOR2, NCR3, NDUFA1, NDUFA13, NDUFA3, NDUFC1, NDUFS6, NDUFS7, NEU1, NFATC2, NFKB1, NFKB2, NFKBIA, NFKBIZ, NINJ1, NKG7, NOTCH2, NR1D2, NR4A1, NR4A2, NRIP1, NUDT4, OASL, OAZ1, OST4, OSTF1, P2RY10, PABPC1, PBXIP1, PDE4D, PDLIM2, PECAM1, PELI1, PER1, PERP, PFKFB3, PHACTR2, PHLDA1, PHTF2, PIK3IP1, PIK3R1, PIM1, PIM2, PIM3, PLAAT3, PLAAT4, PLCG2, PLEK, PLK3, PLP2, PLPP1, PNP, POLD4, PPDPF, PPIB, PPP1CA, PPP1R15A, PPP1R15B, PPP2R2B, PRDM1, PRF1, PRMT9, PRNP, PRR13, PRR5, PSMA7, PSMB10, PSMB8, PSMB9, PSME1, PSME2, PSTPIP1, PTGER2, PTGER4, PTK2B, PTMA, PTMS, PTPRCAP, PYCARD, PYHIN1, RAB11FIP1, RABAC1, RASGEF1B, RBCK1, RBIS, RBM38, RBPJ, REEP5, REL, RELB, RESF1, RGL4, RGS1, RGS16, RGS2, RHOB, RORA, RORC, RPL26, RPL3, RPL36AL, RPL4, RPL7A, RPLP0, RPS15A, RPS27, RPS29, RPS7, S100A4, SAMD3, SAT1, SCAMP2, SDCBP, SEPTIN7, SERTAD1, SERTAD2, SH2D1A, SH3BGRL3, SHISA5, SIT1, SLA2, SLAMF1, SLAMF7, SLC16A3, SLC2A3, SLC4A10, SLC7A5, SLF1, SLFN5, SNX9, SOCS1, SOCS3, SPOCK2, SPRY1, SQSTM1, SRP14, SRSF3, SRSF7, STAT4, STIP1, STK39, STOM, SUB1, SUMO2, SYNE1, SYTL2, SYTL3, TAF10, TAGAP, TBC1D10C, TBCD, TCF7, TESC, TGFB1, TGFBR2, THEMIS, TIFA, TIGIT, TIMP1, TMA7, TMEM123, TMEM50A, TMIGD2, TMSB10, TNF, TNFAIP3, TNFRSF18, TNFRSF25, TNFSF13B, TNIP1, TNIP3, TOMM7, TPI1, TPST2, TPT1, TRAF1, TRAPPC1, TRIR, TSC22D3, TSPYL2, TUBA1A, TUBA1B, TUBA4A, TUBB, TUBB4B, TXN, UBB, UBC, UBE2L6, UBE2S, UBL5, UQCR11, UQCRB, VAMP2, VCAM1, WAS, WHRN, WNK1, YIPF5, YME1L1, YPEL5, YWHAQ, ZBTB16, ZBTB38, ZC3H12A, ZFAND2A, ZFP36, ZFP36L1, ZFP36L2, ZFYVE28, ZNF267, ZNF683, ZYX

Column: 12276_2024_1259_MOESM2_ESM.xlsx-CC-Exhausted_T_cell
Genes (559): AAAS, ACADVL, ACOT9, ACP5, ACTB, ACTG1, ACTN4, ADAM10, ADAM12, ADAM19, ADARB2, ADCY7, ADGRE5, ADI1, ADTRP, AFDN, AFTPH, AHR, AK2, AKIP1, ALAS1, ALOX5AP, ANXA1, AOAH, AP2A1, AP2A2, ARHGAP31, ARID5B, ARMC1, ARPC1B, ARPC4, ARPP19, ARV1, ATF2, ATF6, ATP13A3, ATP6V1G1, ATP6V1H, AURKAIP1, BABAM1, BACC1, BACH1, BATF, BAX, BCL2L11, BCL3, BIRC3, BLM, BRD7, C12orf75, C19orf12, C2CD4A, C2CD4B, C3AR1, CAB39, CACYBP, CAMK4, CAPNS1, CAPRIN1, CARD16, CASTOR2, CBR1, CCDC141, CCDC50, CCDC71L, CCDC86, CCDC90B, CCL20, CCL3, CCL4, CCL4L2, CCL5, CCNG2, CCR4, CCR6, CCR8, CD177, CD28, CD3E, CD44, CD52, CD59, CD7, CD70, CD79B, CD80, CD8A, CD8B, CD96, CD99, CDC42, CDK5RAP1, CDKN1A, CDKN2A, CEACAM21, CENPC, CEP290, CFLAR, CHST7, CHUK, CISD2, CLEC16A, CLEC2B, CLEC7A, CLN5, CLTB, CMTM6, CNST, COL5A1, COPB1, COPE, COPG1, CORO1B, COX14, COX17, CPD, CRELD2, CRTAM, CTLA4, CTSB, CTSC, CTSS, CTSW, CTSZ, CXCR4, CYFIP2, DAPP1, DEAF1, DNPH1, DOCK2, DTNBP1, DUSP16, DUSP2, DYNC1H1, ECI1, EDF1, EEF2, EEPD1, EFCAB8, EFHD2, EIPR1, ELOVL5, ENDOV, ENO1, EPSTI1, ERC1, ESF1, ESYT1, EVI2A, EXOC1, F11R, F5, FAH, FAM107B, FAM241A, FAM89B, FAS, FAU, FBLN7, FBRS, FCMR, FDXR, FERMT3, FKBP11, FKBP1A, FLVCR2, FNDC3A, FOXO1, FOXP1, FOXP3, FRMD4B, FTH1, FTL, FURIN, G3BP2, GADD45A, GADD45G, GALM, GBP2, GBP5, GCNT1, GDPD5, GIMAP7, GK, GLRX, GNA15, GNG10, GNLY, GOLGA8B, GPR171, GRAMD2B, GRK6, GSDMB, GSR, GSTM2, GZMA, GZMB, GZMH, GZMK, HCST, HES4, HIF1AN, HINT1, HINT2, HIVEP1, HIVEP3, HLA-B, HLA-C, HLA-DPB1, HLA-DQB1, HLA-DRB1, HLA-DRB5, HLA-E, HLF, HNRNPH2, HNRNPLL, HNRNPU, HOOK3, HOPX, HS3ST3B1, HSPB1, ICA1, ICOS, IFI16, IFITM1, IFNG, IFNGR2, IFT27, IKBKE, IKZF2, IKZF4, IL15RA, IL17RE, IL18R1, IL1R1, IL1R2, IL23R, IL2RA, IL2RB, IL32, IL6ST, IL7R, INPP1, INPP5F, INPP5K, INTS1, IRF4, ISG15, ISOC2, ITGA1, ITGB2, ITM2C, JAZF1, JPT2, KAT2B, KCNN4, KDM2B, KDM5B, KLHL22, KLRD1, KLRK1, KYAT3, LAIR2, LAMTOR4, LAPTM4B, LAPTM5, LAT, LAYN, LCP2, LDHB, LETM1, LGALS1, LGALS3, LIMA1, LIMS1, LNPK, LTA, LTB, LTBP3, LY75, LYRM1, LZTFL1, MAF, MAFG, MAGEH1, MALT1, MAN1A2, MAP1LC3A, MAP3K1, MAP3K14, MAPKAPK2, MAST4, MATK, METTL13, MFNG, MICAL1, MITD1, MMADHC, MORF4L2, MPDU1, MRPL23, MRRF, MTMR6, MVP, MYD88, MYL6B, MYO5A, MZB1, NAB1, NABP1, NAMPT, NBEAL2, NBPF15, NBR1, NCF4, NCOA3, NDFIP1, NDUFA7, NDUFAF3, NDUFB8, NDUFB9, NDUFV2, NECAP2, NETO2, NEURL1, NFKBIZ, NINJ2, NKG7, NOAZFP, NOL7, NOP10, NR4A2, OAS3, OGDH, OLFM2, OPTN, ORMDL3, OXA1L, OXCT1, OXLD1, OXSR1, PA2G4, PAK1IP1, PAK2, PALM2AKAP2, PBX4, PBXIP1, PCBP3, PCED1A, PELI1, PEX26, PHACTR2, PHLDA1, PHLDA2, PHLDA3, PHTF2, PI4KA, PIK3R1, PIM1, PIM2, PIM3, PKM, PLAAT4, PLCL1, PLIN2, PMAIP1, PMVK, PNKD, PNO1, POM121C, POU2F2, PPM1G, PPP1CB, PPP1CC, PPP1R3F, PPP2R2A, PPT1, PRDM1, PRDX2, PRMT1, PRMT3, PRORP, PSAP, PSMB4, PSMD10, PTEN, PTGES2, PTPN9, PTPRE, PYCARD, R3HDM4, RAB10, RAB11FIP1, RAB12, RAB43, RAB5A, RAB7A, RAC2, RAP1A, RASGEF1B, RBMS1, REEP3, REXO2, RGL4, RGS1, RGS10, RHOG, RLIM, RNASET2, RNF145, RORA, RPL10, RPL26L1, RPL28, RPL7L1, RPS12, RPS26, RPS27L, RPS7, RRP12, RTKN2, S100A4, SAMHD1, SAMSN1, SAR1B, SAT1, SATB1, SCAMP1, SCML4, SDF4, SEC14L1, SELL, SERINC3, SESN3, SETD1B, SF3B6, SGSH, SH3BGRL, SHMT2, SIRAL2, SIRT7, SLAMF1, SLC12A6, SLC25A1, SLC30A9, SLC35C1, SLC36A4, SLIRP, SMAP2, SMOX, SNX29, SNX9, SOCS3, SOX4, SPHK2, SPOCK2, SPTAN1, SQSTM1, SRA1, SRGAP2, STAM, STAT1, STAT2, STAT5B, STING1, STK17B, STK38L, STN1, STOM, STX11, SUB1, SUMF1, SUMF2, SYNE3, TAB2, TAF8, TAOK1, TAOK2, TBC1D4, TCF7, THEM4, TICAM1, TIFA, TIGIT, TIMM17A, TIMM8B, TM7SF3, TM9SF1, TMED8, TMEM131L, TMEM258, TMEM50A, TMSB10, TNFRSF18, TNFRSF1B, TNFRSF25, TNFRSF4, TNIP1, TOM1, TOX2, TP53INP1, TPM4, TPP1, TRADD, TRAF3, TRIB2, TRIM14, TRIM22, TRMT2A, TRPT1, TSEN54, TSN, TSPAN17, TSPAN5, TTC7A, TTN, TUBGCP2, TXLNG, TXN, TYMP, UBE2J2, UBR5, UCP2, UGCG, UMAD1, USF2, USP15, UTP4, UXS1, VDR, VEZT, VPS25, VPS26C, VPS54, VSIR, WASHC4, WDR6, WDR7, WDR77, XCL1, XCL2, YWHAH, ZBTB24, ZC3H12D, ZC3H18, ZC3H3, ZDHHC3, ZFAND5, ZFP36L2, ZNF281, ZNF282, ZNF326, ZNF48, ZNF490, ZNF518B, ZNF524, ZNF749, ZNRF1, ZNRF2
